Paper: PMC11456698
Gene lists read by software from the paper's tables and supplementary files (Rummagene). Names were converted to human gene symbols, whatever the organism studied; row order is not kept.

Column: DataSheet1.docx-0-PCR_target
Genes (6): CALB2, CD44, GAPDH, ITGB1, MSLN, WT1
